Source: Rummagene, which extracts columns of genes from supplementary tables. Genes are given as human symbols even where the study used another organism, and not in the table's order.

Genes (18): CCL2, CXCR4, FOS, IL6, JUN, NR4A1, PGF, PLAU, PROK1, PTGS2, SPP1, STC1, TEK, TFRC, TGFA, TGFB3, THBS1, TNFAIP3
Column: 40001_2024_1688_MOESM4_ESM.xlsx-Sheet1-gene

Genes (8): JUN, PGF, PLAU, PROK1, SPP1, STC1, TFRC, TGFB3
Column: 40001_2024_1688_MOESM5_ESM.xlsx-geneCoef-SGene

Genes (1253): A2M, A2ML1, AARD, ABCA12, ABCA4, ABCC2, ABCC9, ABI3BP, ACKR3, ACOX2, ACOXL, ACP3, ACP5, ACSM6, ACTA1, ACTA2, ACTC1, ACTG2, ACTN1, ADAM12, ADAM19, ADAM23, ADAM33, ADAMDEC1, ADAMTS1, ADAMTS10, ADAMTS12, ADAMTS14, ADAMTS15, ADAMTS16, ADAMTS2, ADAMTS4, ADAMTS5, ADAMTS8, ADAMTS9, ADAMTSL1, ADCY7, ADD2, ADGRA2, ADGRG3, ADGRL2, ADH6, ADIPOQ, ADRA2A, AEBP1, AGTR1, AHNAK2, AK4, AKR1B10, AKR1B15, AKT3, ALDH1L2, AMTN, AMY2B, ANGPT1, ANGPTL1, ANGPTL2, ANKH, ANKRD29, ANOS1, ANTXR1, ANTXR2, ANXA10, ANXA6, AOAH, AOC3, AOX1, APLNR, APLP1, AQP7, AQP9, ARHGAP24, ARHGAP31, ARHGEF25, ARHGEF4, ARL14, ARL4C, ARSI, ARSJ, ASB5, ASPN, ASPRV1, ATF7IP2, ATOH8, ATP10A, ATP10D, ATP1A2, ATP8B2, AVPR1A, AXL, AZGP1, B3GAT1, B4GALNT1, BAG2, BCAT1, BCHE, BCL2A1, BCL6B, BDKRB1, BDKRB2, BEX1, BGN, BHLHE22, BHMT, BHMT2, BICC1, BIRC7, BNC1, BNC2, BOC, BTBD16, C11orf96, C14orf132, C16orf89, C1QB, C1QC, C1QTNF1, C1QTNF2, C1QTNF7, C1R, C1S, C2orf66, C3, C3AR1, C3orf80, C4B, C5AR1, C6orf15, C7, C8orf88, CA4, CABYR, CACNA1C, CACNA1H, CACNA1I, CACNA2D1, CACNA2D4, CALCRL, CALD1, CALHM3, CALHM5, CALML3, CAPN6, CASQ1, CASQ2, CAV1, CAVIN1, CAVIN2, CAVIN3, CCBE1, CCDC190, CCDC198, CCDC8, CCDC80, CCDC88A, CCL18, CCL19, CCL20, CCL21, CCL23, CCL24, CCL26, CCN1, CCN2, CCN4, CCN5, CCNA1, CCR2, CCR4, CD109, CD14, CD163, CD163L1, CD177, CD200, CD209, CD22, CD248, CD28, CD300A, CD300C, CD33, CD70, CD80, CD84, CD86, CD93, CDCA7L, CDH11, CDH13, CDH2, CDH3, CDHR1, CDHR5, CDK5R1, CDK6, CDO1, CDON, CDX2, CEACAM21, CEACAM4, CEACAM7, CELF2, CEMIP, CEND1, CEP112, CES1, CFL2, CH25H, CHGA, CHGB, CHI3L1, CHL1, CHODL, CHRD, CHRDL1, CHRDL2, CHST1, CHST11, CHST15, CHST3, CHSY3, CIDEC, CILP, CLC, CLCA2, CLDN10, CLEC3B, CLIC4, CLIC5, CLIP3, CLSTN2, CLXN, CMA1, CMKLR1, CMKLR2, CNN1, CNR1, CNRIP1, CNTN1, CNTNAP2, COL10A1, COL11A1, COL12A1, COL14A1, COL15A1, COL16A1, COL17A1, COL18A1, COL1A1, COL1A2, COL21A1, COL3A1, COL4A1, COL4A2, COL5A1, COL5A2, COL5A3, COL6A1, COL6A2, COL6A3, COL8A1, COL8A2, COLEC12, COMP, COPZ2, CORO6, COX7A1, CPA3, CPE, CPED1, CPNE8, CPXM2, CR2, CRACR2B, CREB5, CRH, CRISPLD2, CRMP1, CRTAC1, CRYAB, CSDC2, CSF1, CSF1R, CSF2, CSF2RB, CSF3, CSPG4, CSRP1, CTHRC1, CTSE, CTSG, CTSK, CXCL1, CXCL12, CXCL13, CXCL2, CXCL5, CXCL8, CXCL9, CXCR4, CYBB, CYBRD1, CYP1B1, CYP2B6, CYP2C8, CYP2C9, CYP3A5, CYP4F12, CYP4F2, CYP4F8, CYP7B1, CYS1, CYTH4, CYTL1, DAB2, DACH1, DACT1, DACT3, DCHS1, DCLK1, DCN, DDR2, DES, DIPK1A, DIRAS1, DIRAS3, DIXDC1, DKK3, DLL1, DMD, DNAJB4, DNAJB5, DNAJC6, DNASE1L3, DNER, DOCK10, DOCK11, DOCK2, DPEP1, DPT, DPYD, DPYSL2, DPYSL3, DRGX, DSC2, DSC3, DSE, DSEL, DSG1, DSG3, DSP, DTNA, DUSP1, DZIP1, EBF1, EBF3, ECM2, ECRG4, EDIL3, EDNRA, EFEMP1, EFHD1, EGFR, EGR1, EGR2, EGR3, EHD2, EID3, EIF5A2, ELN, ELOVL2, ELOVL4, EMILIN1, EMP1, EMP3, EN1, ENPEP, ENPP1, EPGN, EPHA3, EPHB6, EPYC, EREG, ERG, ERN2, ERVV-2, ETV1, EVA1A, EVC, EVI2A, EVI2B, F13A1, F2R, F2RL2, F3, FABP6, FAM107A, FAM110B, FAM124A, FAM151A, FAM180A, FAM20A, FAM20C, FAM3B, FAM3D, FAM43A, FAP, FAT2, FAXC, FBLN2, FBLN5, FBN1, FBP1, FBXL22, FBXL7, FBXO17, FBXO32, FCER2, FCGR2A, FCGR3A, FCGR3B, FDCSP, FERMT2, FERMT3, FGD1, FGF1, FGF19, FGF7, FGFBP2, FGFR1, FGL2, FHL1, FHL5, FHOD3, FIBCD1, FIBIN, FILIP1L, FLNA, FLNC, FMO1, FMOD, FN1, FNDC1, FOLR2, FOXC2, FOXE1, FOXF1, FOXJ1, FOXL1, FOXN4, FPR1, FPR2, FPR3, FSD1L, FSTL1, FXYD6, FYB1, G0S2, GABRP, GALNT15, GALNT16, GALNT17, GAP43, GAS1, GAS2, GAS7, GASK1B, GATA5, GBP6, GCLM, GDA, GDF7, GDPD2, GEM, GFI1, GFPT2, GGT5, GGTA1, GJB2, GLI1, GLI2, GLIPR1, GLIPR2, GLIS1, GLIS2, GLT8D2, GNAO1, GNB4, GNG2, GNG4, GPC6, GPIHBP1, GPM6B, GPNMB, GPR176, GPR183, GPR34, GPR37, GPR68, GPR84, GPX8, GREM1, GRIK5, GRP, GSDMB, GUCY1A1, GUCY1B1, GULP1, GXYLT2, GYPC, GZMA, GZMK, H1-3, H2AC12, HAND2, HAS1, HAS2, HDAC9, HDC, HEG1, HEPH, HEPHL1, HEYL, HGF, HIC1, HKDC1, HMCN1, HMGA2, HMGCS2, HOXB3, HOXB5, HOXB6, HOXB8, HOXD11, HPGD, HPGDS, HPSE2, HRH2, HRH3, HS3ST2, HS3ST3A1, HS3ST3B1, HS6ST3, HSD11B1, HSD17B2, HSD17B6, HSPA12B, HSPA4L, HSPA6, HSPB3, HSPB6, HSPB7, HSPG2, HTRA1, HTRA3, HYCC1, IBSP, ICAM1, IGDCC4, IGF2BP2, IGF2BP3, IGFBP5, IGFBPL1, IGFL3, IGLON5, IGSF21, IHH, IL10RA, IL12RB2, IL16, IL1B, IL1RAP, IL21R, IL24, IL2RA, IL33, IL36G, IL36RN, IL37, IL6, IL7R, INHBA, INSM1, IQGAP2, IRAG1, ISL1, ISLR, ISLR2, ISM1, ITGA1, ITGA11, ITGA4, ITGA5, ITGA7, ITGB3, ITGBL1, ITIH5, ITK, ITM2A, ITPRIP, JAG1, JAM2, JAM3, JAZF1, JPH2, JUN, KANK4, KATNAL1, KCNE4, KCNIP3, KCNJ2, KCNJ8, KCNMB1, KIAA1755, KIF19, KIF26B, KIRREL1, KISS1, KITLG, KLF12, KLF9, KLHDC7A, KLHDC8A, KLHL13, KLHL5, KLHL6, KLK10, KLK12, KLK13, KLK5, KLK7, KLK8, KRT1, KRT14, KRT16, KRT20, KRT34, KRT5, KRT6A, KRT6B, KRT6C, KRT75, KRT77, KRT79, KRT84, KRT9, KRTAP5-10, KRTAP5-8, KRTAP5-9, KRTDAP, LAIR1, LAMA1, LAMA2, LAMA3, LAMA4, LAMC2, LAMP5, LDB3, LEAP2, LEF1, LGALS4, LGALS7, LGALS7B, LGR6, LHFPL6, LILRB2, LILRB5, LIMS2, LMCD1, LMOD1, LORICRIN, LOX, LOXL2, LRCH2, LRFN2, LRIG1, LRIG3, LRP1, LRP8, LRRC15, LRRC17, LRRC25, LRRC32, LRRC38, LRRC4, LRRC8C, LRRN3, LRRN4CL, LRTM1, LSAMP, LTBP1, LTBP2, LTF, LTO1, LUM, LYVE1, LZTS1, MAF, MAFB, MAGEC2, MAMDC2, MAMLD1, MAOB, MAP1A, MAP1B, MAP2, MAP3K20, MAP7D3, MCAM, MCOLN3, MDGA1, ME1, MEDAG, MEOX2, MFAP4, MFAP5, MFGE8, MGP, MKX, MMP1, MMP10, MMP11, MMP12, MMP13, MMP14, MMP2, MMP3, MMP9, MMRN1, MN1, MOGAT2, MOXD1, MPEG1, MRC1, MRC2, MRGPRF, MRGPRX3, MS4A4A, MS4A6A, MSC, MSN, MSR1, MSRB3, MUC2, MUC6, MXRA5, MXRA8, MYADM, MYH11, MYL9, MYLK, MYO1B, MYO5A, MYOCD, MYOM1, NACAD, NAMPT, NAP1L3, NCF2, NCKAP1L, NEFL, NEGR1, NELL2, NEXN, NFASC, NFATC1, NFIX, NGF, NGFR, NHERF4, NIBAN1, NID1, NID2, NKD1, NKX1-2, NLRP3, NLRP7, NNMT, NOX1, NOX4, NPAS4, NPIPB15, NR1H4, NR3C1, NR4A3, NRG1, NRK, NRP2, NTM, NTN1, NTRK2, NUAK1, NUDT10, NUDT11, NXPE3, NXPH3, OAT, OGN, OLFM1, OLFML1, OLFML2A, OLFML2B, OLFML3, OLR1, OMD, OSGIN1, OSM, OSMR, OVGP1, OXCT1, P2RX1, P2RY1, P2RY10, P2RY13, P2RY14, P2RY6, P4HA3, PACRG, PALLD, PALM2AKAP2, PAM, PAPPA, PAX5, PCDH18, PCDH7, PCDHGC3, PCOLCE, PCOLCE2, PCP4, PCSK1, PCSK9, PDCD1LG2, PDE1A, PDE4B, PDE5A, PDGFC, PDGFRA, PDGFRB, PDGFRL, PDLIM3, PDPN, PDZD4, PDZRN3, PDZRN4, PEG10, PELI2, PGLYRP3, PGLYRP4, PGM2L1, PGM5, PI15, PI16, PI3, PIEZO2, PKDCC, PKP1, PLA2G10, PLA2G2D, PLA2G4C, PLA2G4E, PLA2G5, PLAU, PLIN5, PLN, PLPP4, PLPP7, PLPPR1, PLPPR4, PLSCR4, PLXDC1, PLXDC2, PLXNC1, PMEPA1, PNMA8A, PODN, PODNL1, POMC, POPDC2, POSTN, POU2AF1, PPFIBP2, PPM1N, PPP1R12B, PPP1R14C, PPP2R2C, PPY, PRDM1, PRDM6, PRELP, PRICKLE1, PRICKLE2, PRIMA1, PRKG1, PRNP, PROS1, PROX1, PRPH2, PRR16, PRR5L, PRRX1, PRSS12, PRUNE2, PSCA, PSD, PTGDR2, PTGDS, PTGER2, PTGER3, PTGFR, PTGIS, PTGS1, PTH1R, PTHLH, PTPN22, PTPRC, PTPRD, PTPRZ1, PTX3, PXDN, PYGM, PYGO1, RAB23, RAB31, RAB3IL1, RAB44, RAET1L, RAMP1, RARB, RASA3, RASD1, RASD2, RASGEF1B, RASGRF2, RASGRP4, RASL12, RASSF8, RASSF9, RBM24, RBMS3, RBP1, RBP7, RBPMS2, RCN3, RECK, REEP1, REG4, RELN, REM1, RETN, RFLNB, RGMA, RGN, RGS1, RGS18, RGS2, RGS4, RHBDL3, RHBG, RHCG, RHOH, RHOJ, RNASE2, RNASE7, RNF186, RNF217, RNF224, ROR1, ROR2, ROS1, RPTN, RSPO3, RTN1, RUNX2, RUNX3, S100A5, S100A7, S100A7A, S100B, S1PR1, SACS, SAMSN1, SAXO5, SBSN, SCARA5, SCARF2, SCEL, SCG2, SCG3, SCML2, SCN4B, SCNN1G, SCUBE3, SDC2, SDR16C5, SDR9C7, SEMA3A, SEMA3D, SEMA5B, SERPINA1, SERPINA5, SERPINB13, SERPINE1, SERPINE2, SERPINF1, SETBP1, SFRP1, SFRP2, SFRP4, SGCA, SGCD, SGCE, SGTB, SH2D5, SH3GL3, SH3RF2, SH3RF3, SHE, SHISAL1, SHOX2, SIGLEC1, SIGLEC10, SIGLEC5, SIGLEC6, SIGLEC7, SIGLEC9, SIRPA, SIRPB2, SLAMF8, SLC10A6, SLC14A1, SLC16A1, SLC16A2, SLC22A3, SLC24A3, SLC26A9, SLC2A12, SLC2A3, SLC2A4, SLC30A4, SLC39A14, SLC39A5, SLC47A1, SLC47A2, SLC7A11, SLC8A1, SLC9B2, SLCO2B1, SLIT2, SMIM22, SMIM24, SMIM3, SMOC1, SMOC2, SNAI1, SNAI2, SNAP25, SNED1, SOCS3, SOD2, SOD3, SORBS1, SORCS2, SOST, SOX7, SPAG17, SPARC, SPARCL1, SPEG, SPHK1, SPINK1, SPINK4, SPINK6, SPIRE2, SPOCD1, SPOCK1, SPON1, SPON2, SPP1, SPRR1B, SPRR2A, SPRR2D, SPRR2E, SPRR2F, SPRR2G, SPRR4, SRCIN1, SRGN, SRPX, SSC5D, SSTR2, ST6GALNAC5, ST8SIA4, STAB1, STARD13, STARD8, STC1, STEAP4, STOM, STUM, STXBP1, STXBP6, SUCNR1, SULF1, SULF2, SULT1E1, SUSD5, SVEP1, SYDE1, SYN1, SYNC, SYNDIG1, SYNM, SYNPO2, SYT1, SYT11, SYT8, SYTL5, TACR2, TAGLN, TAGLN3, TASL, TBX1, TBX4, TBX5, TBXA2R, TCAP, TCEAL2, TCEAL5, TCEAL7, TCF4, TCF7L1, TCL1A, TDO2, TEK, TENM2, TENM3, TENT5B, TESC, TFF1, TGFB1I1, TGFB3, TGFBI, TGFBR1, TGM1, THBD, THBS1, THBS2, THBS4, THEMIS2, THSD7A, THY1, TIMP2, TIPE3, TKTL1, TLL1, TLR1, TLR6, TLR8, TLX1, TM4SF19, TMCC2, TMCC3, TMEM100, TMEM119, TMEM130, TMEM150C, TMEM158, TMEM178A, TMEM200A, TMEM255A, TMEM52B, TMEM74B, TMOD1, TMPRSS11A, TMPRSS11D, TMTC1, TNC, TNF, TNFAIP6, TNFRSF19, TNFRSF9, TNFSF4, TNFSF8, TNIP3, TNN, TNNI2, TNS1, TNXB, TOX, TOX2, TOX3, TPM1, TPM2, TPSAB1, TPSB2, TPSD1, TPST1, TRH, TRIL, TRIM31, TRIM63, TRNP1, TRPS1, TRPV2, TSHZ3, TSPAN11, TSPAN7, TSPAN8, TTR, TTYH2, TUBA1A, TUBB2B, TUBB6, TWIST1, TXNRD1, UCHL1, UGT2A3, UGT2B15, UGT2B28, UNC5C, UPK2, VAT1L, VCAN, VEGFC, VIM, VNN2, VSIG10L, VSIG2, VSIG4, VSNL1, VSTM2L, VSTM4, VWA5B1, WDFY4, WFDC12, WIPF1, WNT11, WNT2, WWTR1, XPNPEP2, ZBTB16, ZCCHC24, ZEB1, ZEB2, ZFHX4, ZFPM2, ZIC2, ZIC5, ZNF114, ZNF469, ZNF521, ZNF737
Column: 40001_2024_1688_MOESM6_ESM.xlsx-riskDiff-gene

Paper: PMC10854140
